Paper: PMC6352599
Source: Rummagene, which extracts columns of genes from supplementary tables. Genes are given as human symbols even where the study used another organism, and not in the table's order.

Column: NRR-14-632.nxml--Gene_name
Caption: correlated. The top 8/12 lncRNA-mRNA pairs with correlation coefficients > 0.99 are shown in **Table 6**  Top 8 lncRNA-mRNA pairs with correlation coefficients > 0.99 in frontotemporal traumatic brain injury tissuePositive correlationKCNV1FGF12CDH10HLA-DRB3Negative correlationTOXPIP4K2C
Genes (8): PPBP, HSPA1B, S100A12, OR7A5, PLAAT4, MND1, HLA-DRB3, HSPA1A

Column: NRR-14-632.nxml--mRNA
Genes (6): FGF12, HLA-DRB3, KCNV1, PIP4K2C, CDH10, TOX
